Paper: PMC11436627
Source: Rummagene, which extracts columns of genes from supplementary tables. Genes are given as human symbols even where the study used another organism, and not in the table's order.

Column: 41598_2024_73703_MOESM1_ESM.xlsx-Sheet1-Table_S3_Saturation_results_for_13_PCGs
Genes (12): MT-CO3 MT-ND5 MT-ND6 MT-CO1 MT-CO2 MT-ATP8 MT-ND3 MT-ND2 MT-ND1 MT-CYB MT-ND4 MT-ATP6
